Source: Rummagene, which extracts columns of genes from supplementary tables. Genes are given as human symbols even where the study used another organism, and not in the table's order.

Genes (937): ABL1, ABL2, ACAT2, ACIN1, ACP2, ACSL1, ACSL3, ACSL4, ACSL5, ACSL6, ACTB, ACTG1, ADAR, ADNP, ADPRS, AGFG1, AHNAK, AHR, AIFM1, AIFM2, AIRE, AKR1C1, AKR1C2, AKR1C3, AKT1, AKT2, AKT3, ALB, ALDH1A1, ALDOA, ALDOB, ALOX15, ALYREF, AMBRA1, ANXA2, APAF1, APOD, AQP2, ARGLU1, ARID1A, ARID3A, ARID3B, ARL13B, ARL8B, ARPP19, ARSA, ATF4, ATG10, ATG101, ATG12, ATG13, ATG14, ATG16L1, ATG3, ATG4A, ATG4B, ATG4C, ATG4D, ATG5, ATG7, ATG9A, ATG9B, ATM, ATP13A2, ATP5IF1, ATP7A, ATP7B, BACE2, BACH1, BAD, BAG3, BAK1, BAX, BBC3, BCL2, BCL2A1, BCL2L1, BCL2L11, BCLAF1, BECN1, BID, BIRC2, BIRC3, BIRC5, BOLA2, BRD4, BTF3, BZW1, BZW2, C19orf53, C1QL3, C9orf72, CA9, CACYBP, CALCOCO2, CALD1, CALM1, CALML5, CALR, CAMK2A, CAMK2B, CAMK2D, CAMK2G, CAMP, CAPN1, CAPN2, CASP1, CASP10, CASP12, CASP2, CASP3, CASP4, CASP5, CASP6, CASP7, CASP8, CASP9, CBL, CBLB, CBLL1, CBR1, CBS, CBX3, CBX5, CCNA2, CCT5, CD1D, CD274, CD2BP2, CD36, CD86, CDC42, CDC5L, CDH1, CDK4, CDK6, CDKN2A, CDV3, CDYL, CEBPZ, CETN1, CFDP1, CFLAR, CFTR, CHCHD4, CHD4, CHEK1, CHERP, CHMP1A, CHMP1B, CHMP2A, CHMP2B, CHMP3, CHMP4A, CHMP4B, CHMP4C, CHMP5, CHMP6, CHMP7, CHUK, CISD1, CLCN7, CLDN5, CNN2, CNN3, COPS4, COQ2, CP, CRABP2, CSF2RB, CSNK1A1, CSNK1E, CSNK2A1, CSNK2A2, CSNK2B, CSRP1, CSRP2, CTH, CTNND1, CTSB, CTSC, CTSD, CTSF, CTSH, CTSK, CTSL, CTSO, CTSS, CTSV, CTSW, CTSZ, CUL1, CUL3, CWC15, CYBB, CYCS, CYLD, DAB2IP, DACT1, DAPK1, DAXX, DDIT3, DDR1, DDX17, DDX18, DDX21, DDX39A, DDX39B, DDX3X, DDX41, DDX42, DDX46, DDX5, DECR1, DFFA, DFFB, DHRS7, DHX16, DHX9, DIABLO, DLAT, DLD, DNM1L, DPP4, DYNC1H1, DYNC1I1, DYNC1I2, DYNC1LI1, DYNC1LI2, DYNLL1, DYNLL2, EAF1, ECHDC1, EDF1, EEF1A1, EEF1G, EEF2, EGF, EGFR, EHMT2, EI24, EIF2AK2, EIF2AK3, EIF2S1, EIF3D, EIF3J, EIF4G1, EIF4G2, EIF4H, EIF5B, ELANE, EMG1, ENDOG, ENO1, ENSA, EP300, EPAS1, ERN1, FABP5, FADD, FAF1, FAM50A, FAS, FASLG, FDFT1, FDX1, FGFR2, FKBP3, FLNC, FLT1, FLYWCH2, FOS, FOXO3, FTH1, FTL, FTMT, FUBP1, FUNDC1, FYCO1, G6PD, GAA, GABARAP, GABARAPL1, GABARAPL2, GABRA1, GADD45A, GADD45B, GADD45G, GAPDH, GATAD2A, GATAD2B, GBA1, GCH1, GCLC, GCLM, GCSH, GDF15, GFAP, GIGYF2, GLS, GLUD1, GLUD2, GLUL, GPSM1, GPX4, GSDMD, GSDME, GSK3B, GSS, GTF2F1, GTF2I, GZMB, H1-2, H1-3, H1-5, H2AB1, H2AB2, H2AB3, H2AC1, H2AC11, H2AC12, H2AC13, H2AC14, H2AC15, H2AC16, H2AC17, H2AC18, H2AC19, H2AC20, H2AC21, H2AC25, H2AC4, H2AC6, H2AC7, H2AC8, H2AJ, H2AX, H2AZ1, H2AZ2, H2BC12, H2BC13, H2BC14, H2BC15, H2BC17, H2BC18, H2BC21, H2BC26, H2BC3, H2BC5, H2BC9, H3-3A, H3C1, H3C15, H4C1, HBB, HCFC1, HCK, HDAC1, HDAC2, HDAC3, HDAC6, HDGF, HDGFL2, HERC4, HEXIM1, HGS, HIF1A, HLTF, HMGA1, HMGB1, HMGCR, HMGN1, HMGN2, HMGN3, HMGN4, HMOX1, HNRNPA1, HNRNPC, HNRNPD, HNRNPF, HNRNPH1, HNRNPK, HNRNPL, HNRNPM, HNRNPU, HRAS, HRK, HSDL2, HSF1, HSP90AA1, HSP90AB1, HSPA1A, HSPA5, HSPA8, HSPB1, HSPE1, HTRA2, IAPP, IARS2, ICAM1, IFI16, IFNB1, IFNG, IFNGR1, IFNGR2, IFT88, IGF1R, IK, IKBKB, IKBKE, IKBKG, IKZF1, IL18, IL1A, IL1B, IL1R1, IL3, IL33, IL3RA, IL6, IL6ST, ILF2, ILF3, ILKAP, IRAK1, IREB2, IRF1, IRF2, IRF2BP2, IRF3, IRF9, ITGA5, ITPR1, ITPR2, ITPR3, JAK1, JAK2, JAK3, JMJD1C, JMJD7-PLA2G4B, JPT1, JPT2, JUN, KCNB1, KDM7A, KEAP1, KHDRBS1, KHSRP, KIF2C, KRAS, KRT1, KRT10, LAMP1, LAMP2, LAMTOR1, LAMTOR2, LAMTOR3, LAMTOR4, LAMTOR5, LAP3, LCP1, LDHA, LDHB, LEMD3, LGALS1, LGALS8, LIAS, LIPT1, LMNB1, LMNB2, LPCAT3, LRPPRC, LSP1, MACROH2A1, MACROH2A2, MAEL, MAGOH, MAGOHB, MAP1LC3A, MAP1LC3B, MAP1LC3C, MAP2K1, MAP2K2, MAP2K4, MAP3K14, MAP3K5, MAP3K7, MAPK1, MAPK10, MAPK14, MAPK3, MAPK8, MAPK9, MAPRE1, MARCHF1, MBD2, MBP, MCL1, MCOLN1, MCOLN2, MCOLN3, MDC1, MFN1, MFN2, MIA, MID1, MIF, MITF, MKI67, MKRN2, MLKL, MLST8, MMP1, MNDA, MPHOSPH6, MPO, MREG, MSN, MSTN, MTA1, MTA2, MTERF3, MTF1, MTMR14, MTMR3, MTOR, MVB12A, MVB12B, MYH13, MYH14, NBR1, NCDN, NCKAP1, NCOA4, NEDD4, NEFL, NFKB1, NFKBIA, NGF, NHLRC2, NLRP3, NLRP6, NOC3L, NOLC1, NONO, NOP2, NOTCH3, NOX1, NOX4, NPM1, NRAS, NSUN2, NTRK1, NUCKS1, NUCLEOLIN, NUDT21, NUDT5, NUMB, NUP133, NUP50, OFD1, OGG1, OTUD1, PABPC1, PABPN1, PADI2, PADI4, PAK2, PARK7, PARP1, PARP2, PARP3, PARP4, PCBP1, PCBP2, PCMT1, PCNP, PCNT, PDAP1, PDCD1, PDE1C, PDHA1, PDHB, PDLIM1, PDPK1, PEBP1, PEDS1-UBE2V1, PES1, PEX5, PFKM, PFKP, PFN1, PGAM4, PGAM5, PGK1, PHC3, PHF6, PHKG2, PHLPP1, PIDD1, PIK3C3, PIK3CA, PIK3CB, PIK3CD, PIK3R1, PIK3R2, PIK3R3, PIK3R4, PINK1, PKLR, PKM, PLA2G4A, PLA2G4B, PLA2G4C, PLA2G4D, PLA2G4E, PLA2G4F, PLEKHM1, PLIN2, PLIN3, PMAIP1, POLDIP3, POR, PPARG, PPIA, PPID, PPIL4, PPM1G, PPP1CB, PPP1CC, PPP1R2B, PRAM1, PRCC, PRDX1, PRF1, PRKAA1, PRKAA2, PRKAB1, PRKAB2, PRKAG1, PRKAG2, PRKAG3, PRKDC, PRKN, PRNP, PROM1, PRPF6, PSMA7, PSMC1, PSME3IP1, PTBP1, PTGS2, PTMA, PTPN11, PTPN13, PYCARD, PYGB, PYGL, PYGM, RAB21, RAB5A, RAB7A, RACGAP1, RAD23B, RAF1, RALYL, RAN, RANBP2, RB1, RB1CC1, RBCK1, RBM10, RBM14, RBM17, RBM25, RBM39, RBMX, RCC2, RECQL, RELA, RFC1, RFC4, RHEB, RHOA, RIMS1, RING1, RIPK1, RIPK3, RNF103-CHMP3, RNF146, RNF31, RNF40, RNF41, ROBO3, ROR2, RPA1, RPL13, RPL14, RPL22, RPL24, RPL29, RPL5, RPN1, RPS11, RPS23, RPS27A, RPS6KA3, RPTOR, RRAGA, RRAGB, RRAGC, RRAGD, RRP1B, RSL1D1, RUBCN, S100A11, S100A4, S100A6, SAFB, SARNP, SAT1, SAT2, SATB1, SBF2, SCFD1, SEC22B, SEPTIN4, SERPINB3, SET, SF3A1, SF3B1, SF3B3, SFPQ, SH3GL1, SHARPIN, SHC1, SHFL, SIGLEC15, SIRT1, SIRT2, SIRT3, SLC11A2, SLC1A5, SLC25A31, SLC25A4, SLC25A5, SLC25A6, SLC2A12, SLC31A1, SLC38A1, SLC38A9, SLC39A14, SLC39A8, SLC3A2, SLC40A1, SLC7A11, SLC8A1, SMARCA5, SMARCC1, SMARCC2, SMC3, SMCR8, SMPD1, SNRPA1, SOD1, SPATA2, SPATA2L, SPR, SPTA1, SPTAN1, SQSTM1, SRC, SRP14, SRRM1, SRRM2, SSB, STAT1, STAT2, STAT3, STAT4, STAT5A, STAT5B, STAT6, STEAP3, STING1, STK11, STK4, STMN1, STUB1, STX5, STX6, SUB1, SUMO2, TAB2, TAB3, TBK1, TCOF1, TERF2, TF, TFEB, TFRC, TGFBR2, THOC2, THRAP3, THUMPD1, TICAM1, TICAM2, TIFAB, TKT, TLR3, TLR4, TMA7, TMEM131L, TMEM165, TMPO, TMSB4X, TNF, TNFAIP3, TNFRSF10A, TNFRSF10B, TNFRSF1A, TNFSF10, TNK2, TOMM20, TOMM22, TOMM40, TOMM5, TOMM6, TOMM7, TOMM70, TOP2B, TP53, TP53AIP1, TP63, TPM4, TPR, TRADD, TRAF1, TRAF2, TRAF5, TRAF6, TRIM21, TRIM25, TRIM28, TRIM69, TRIR, TRPM7, TSC1, TSC2, TSG101, TSSC4, TUBA1A, TUBA1B, TUBA1C, TUBA3C, TUBA3D, TUBA3E, TUBA4A, TUBA8, TUBAL3, TUBB1, TUBB2A, TUBB2B, TUBB3, TUBB4A, TUBB4B, TUBB6, TUBB8, TXNRD1, TYK2, U2AF2, U2SURP, UBA52, UBAP1, UBB, UBC, UBE2D1, UBE2D2, UBE2D3, UBE2E1, UBE2M, UBE2N, UBE2V1, ULK1, ULK2, UPF1, USP21, USP30, UVRAG, VAMP7, VAMP8, VARS1, VCP, VDAC1, VDAC2, VDAC3, VHL, VIM, VPS11, VPS13C, VPS16, VPS18, VPS28, VPS33A, VPS37A, VPS37B, VPS37C, VPS37D, VPS41, VPS4A, VPS4B, VTN, WAS, WBP11, WDR33, WDR45, WDR45B, WIPI1, WIPI2, WIZ, XIAP, XPO5, XRCC4, XRCC5, YAP1, YLPM1, ZBP1, ZC3H18, ZC3H4, ZMYM3, ZNF207, ZNF280C, ZNF592, ZNF706, ZNFX1, ZRANB2, ZYX
Column: Table_1.XLS-Supplementary_Material_1-Unnamed_1

Genes (63): ABCF3, ABLIM2, ADRA2A, ANO5, ANO7, AQP8, CACUL1, CAMTA2, CAND2, CCDC27, CD63, CDH16, CEP20, CHCHD10, CIDEC, CLEC1A, COL18A1, CRP, DCST2, DEFA4, DEXI, EGLN2, EIF5AL1, EME1, ENOX1, ERCC2, FHOD1, GPR34, HAGHL, HOXB7, INSL4, KCNJ8, KHSRP, KITLG, KLF7, KLHL3, KLHL30, L3MBTL2, LARP1B, LCE1E, LTF, MCAM, MCFD2, MNMIP1, NAMPT, NCK1, NFRKB, NHERF4, OR1M1, OR51E1, ORC2, PAPPA, PCLO, PLEKHG6, PPP1R3B, PPP1R3C, RPL13A, RPL17-C18orf32, SGTA, SMOC1, SPATA3, TSPEAR, TTC14
Column: Table_1.XLS-Supplementary_Material_3-The_PPI_results

Genes (67): ANO7, CAND2, CDH16, CIDEC, CNTFR, COL18A1, CRP, DAO, EGLN2, EIF5AL1, ERCC2, GCA, HAGHL, HOXB7, HOXD1, HS6ST2, KCNJ8, KITLG, KLF7, KLHL3, KLHL30, L3MBTL2, LARP1B, LCE3E, LTF, MCAM, MCFD2, NAMPT, NCK1, NFRKB, NHERF4, ODF2, OR7A5, ORC2, PAPPA, PLCG1, PLEKHG6, PON1, PPP1R2C, PPP1R3B, PPP1R3C, QRFP, RBMS2, RGS11, RPL13A, RPL17-C18orf32, SCFD2, SENP1, SERTAD2, SGTA, SLC43A1, SMOC1, SPATA3, SPON2, SPSB2, STAB1, TMEM221, TMX2, TNRC18, TRPV3, TSPEAR, TTC14, UGT1A9, USH1C, VSTM1, VWA8, ZNF337
Column: Table_1.XLS-Supplementary_Material_3-Unnamed_1

Genes (122): B2M, BTNL2, CCL1, CCL11, CCL13, CCL14, CCL15, CCL16, CCL17, CCL18, CCL19, CCL2, CCL20, CCL21, CCL22, CCL23, CCL24, CCL25, CCL26, CCL27, CCL28, CCL3, CCL4, CCL5, CCL7, CCL8, CCR1, CCR10, CCR2, CCR3, CCR4, CCR5, CCR6, CCR7, CCR8, CCR9, CD27, CD276, CD28, CD40, CD40LG, CD48, CD70, CD80, CD86, CX3CL1, CX3CR1, CXCL1, CXCL10, CXCL11, CXCL12, CXCL13, CXCL14, CXCL16, CXCL17, CXCL2, CXCL3, CXCL5, CXCL6, CXCL8, CXCL9, CXCR1, CXCR2, CXCR3, CXCR4, CXCR5, CXCR6, ENTPD1, HHLA2, HLA-A, HLA-B, HLA-C, HLA-DMA, HLA-DMB, HLA-DOA, HLA-DOB, HLA-DPA1, HLA-DPB1, HLA-DQA1, HLA-DQA2, HLA-DQB1, HLA-DRA, HLA-DRB1, HLA-E, HLA-F, HLA-G, ICOS, ICOSLG, IL2RA, IL6, IL6R, KLRC1, KLRK1, LTA, MICB, NT5E, PVR, RAET1E, TAP1, TAP2, TAPBP, TMIGD2, TNFRSF13B, TNFRSF13C, TNFRSF14, TNFRSF17, TNFRSF18, TNFRSF25, TNFRSF4, TNFRSF8, TNFRSF9, TNFSF13, TNFSF13B, TNFSF14, TNFSF15, TNFSF18, TNFSF4, TNFSF9, ULBP1, XCL1, XCL2, XCR1
Column: Table_1.XLS-Supplementary_Material_4-The_122_immune-related_targets

Paper: PMC12098571
